Source: Rummagene, which extracts columns of genes from supplementary tables. Genes are given as human symbols even where the study used another organism, and not in the table's order.

Genes (86): ACTR2 AGBL5 AK7 AK8 ANKS6 ARL2 ARMC9 BAG6 CELSR2 CELSR3 CENPF CEP135 CEP164 CEP170 CEP68 CEP72 CFAP251 CLCN4 DISC1 DNAH11 DNAH17 DNAI3 E2F4 EHD1 EVC EZH2 FOXJ1 GAS2L2 GLI3 GOLGB1 GPR88 HIF1A HSP90AA1 IFT57 IQCE KATNAL2 KATNIP KCNJ13 KCNQ1 KIF17 KIF3C KLC1 LIMA1 MAP1LC3A MAPK15 MCHR1 MCRS1 MOK MPHOSPH9 MYO5A NEK1 NOTCH1 ORC1 P2RY14 PCM1 PCNT PDE4C PDE6B PDE6D PDZD7 PIK3C2A PKHD1 POC1A PRPF31 PRPF6 PTGER4 RAB3IP RSPH9 SDCCAG8 SLC47A2 SMAD2 SPA17 SPEF2 SREBF1 STK11 SYNE1 TPPP2 TTC17 TTLL3 TUB TUBA4A TUBB3 TUBGCP3 VHL WDR19 WDR62
Column: pbio.3002940.s011.xlsx-Figure_S1A-GENE_SYMBOL

Genes (52): AK7 BBS12 BBS2 CEP72 CFAP418 CROCC DNAH6 DPCD EFHC1 EXOC4 GLI2 GLI3 GLIS2 GPR161 IFT74 IFT80 INTU KIF24 LCA5 MAK MLF1 MYO7A NGFR NUP35 PARD6A PCDH15 PDZD7 PKHD1 RAB3IP RANBP1 RFX3 RP2 RSPH3 SDCCAG8 SNAP25 SPATA7 SPEF2 SSNA1 STX3 SYNE2 TBC1D30 TRAPPC3 TRAPPC9 TTBK2 TTC21B TTLL6 TUBA1C TUBA4A TUBB2A TUBB2B TUBGCP2 VDAC3
Column: pbio.3002940.s011.xlsx-Figure_S2B-IDs

Genes (15): BBS2 DCT GAPDH IFT74 IFT80 INTU KIF24 MITF PKHD1 PMEL RAB3IP TTBK2 TYR TYRP1 VDAC3
Column: pbio.3002940.s013.xlsx-Sheet1-Proteins

Paper: PMC11637432
